Source: Rummagene, which extracts columns of genes from supplementary tables. Genes are given as human symbols even where the study used another organism, and not in the table's order.

Genes (1975): SNRPB2, SND1, TDRD6, DZIP3, DAZL, RO60, QRSL1, AKAP1, MRPS22, PAPOLG, ASCC3, RBM42, EIF5AL1, HEMK2, DYNC1H1, NOP56, NARS1, C11orf58, PGK1, RNPS1, UTP20, MRPS26, MRPL50, RPL3, BICC1, ZC3H6, NUMA1, METTL25B, SNRPA, RBM10, LARP4, N4BP1, MRPL27, DNAJC9, HNRNPA1L2, URM1, MRPS31, DDX41, TRUB2, BCLAF3, CNOT10, YTHDC1, CNN2, CDC42, IGF2BP1, PLS3, RPP38, CWF19L1, RBM18, PUM3, PIWIL1, TTC16, SRP68, PIH1D1, MTERF4, ZMAT2, VARS1, ZCCHC13, RNASE2, TRDMT1, IQSEC2, AP1G1, PRKAR2A, IGF2BP3, RPP25, MTIF2, AKR1B1, NOB1, MRPL41, SPART, RBM14, KHDRBS2, POLR2E, XPO7, IFIT3, SRSF7, USB1, PRKRA, ZNF598, SNRNP48, TUBA1C, MRPL53, ZFR, ETFB, RBM43, NKX6-2, DXO, FTO, SNRPF, EIF2B5, LSG1, INTS6L, SAFB2, TAF15, CMTR2, RUVBL1, MRPL10, VIM, NOVA2, FUBP3, ENOX2, PABPC3, TUBB4B, RBM41, POP7, MT-ATP6, YTHDF1, ERI3, SMNDC1, RBM39, PABPC4L, EIF2S1, FRG1, TARBP2, EEF1G, DRG1, ERP29, MRPL4, SLC4A2, VARS2, MT-CO2, CD2BP2, ITPRID1, EXOSC5, PPWD1, EIF5, CLTC, SDAD1, SMAD3, POLR2J2, SLIRP, QSER1, MAPKAPK2, SRSF9, ENDOG, PATL2, RTCA, PLD6, MBNL3, ZNF121, PPP1CB, CBX8, PTGS1, CPEB2, TARBP1, ETF1, HSPA4, RPS9, SRP9, PRMT1, RSL1D1, TSEN34, TDRD12, CHORDC1, CLASRP, NFXL1, FKBP10, NUP188, SEPSECS, CCDC88C, ERI1, SNRPD3, DDX46, UHMK1, REPIN1, DNM1L, RBMS1, TLR3, LIMCH1, ZC3HAV1, AQR, NXF3, NXPE3, ZSCAN25, EIF4H, SPATS2, ATF7, RRP15, FMNL1, SEC61A1, TXNL4B, DHX15, IFT172, POLR2J, RANBP2, CNOT8, GEMIN6, GPS1, C11orf68, MRPS6, RNASET2, HIP1, PARP12, RPS18, CCT5, REXO4, RRP36, ANPEP, SRSF10, HNRNPCL1, EIF4ENIF1, ENOX1, NOL8, DNMT3B, CCDC43, SNRNP35, UBQLN1, ANGEL1, PELO, RPP40, CDK9, NXF2B, INVS, TEFM, PINX1, RBM19, POR, HEXIM2, EEF1E1, MRPS35, SARNP, LCMT2, NANOS1, KARS1, PPIL4, SRSF5, SURF2, EXOSC2, DDX56, RBBP7, PPARGC1A, NOC2L, TAX1BP1, DUSP23, CNOT9, PSMA1, BARD1, EPRS1, GTPBP2, DNTTIP2, GPKOW, FLNB, DDX54, PREB, NUP153, CHTF8, POLR1F, NOL11, TRNT1, ZMAT5, PSIP1, ARHGAP36, CSTF3, NCBP2, ZC3H7A, ELAC2, PATJ, PCBP4, MRPS28, SNUPN, SRSF2, INTS2, WDR36, L1TD1, MRPL18, PCNT, LSM4, RPL10A, SART3, MRPL35, USP42, PRPF19, DDX60L, EIF2B4, RBM48, ZNF473, SAMD4B, NOL7, NUTF2, ASCC1, SHQ1, TDP2, PRMT5, TENT5A, SF3B3, RBMX2, ARHGAP5, RARS2, TEX26, LSM11, MRPL9, RDM1, TOP2A, WDR83, PAIP1, PEG10, MTFMT, ZCCHC7, TEP1, MRPS7, MRTO4, MAGOH, RBIS, ACLY, KRR1, DZIP1L, SMAD5, RBMY1F, WDR5, PUM1, INTS3, EIF4G3, RPS15, SMN1, ZRSR2, ANKRD17, RPL13, PTDSS1, DNAAF6, CTAG2, EIF4E1B, OASL, DNAJC17, DUS4L, SUPT4H1, AFF2, EIF1, SPAG9, RPS5, GSPT2, EEF1AKMT2, MRPL15, NDRG1, STRAP, TARS2, TACO1, PRPF31, POLR2I, RPL22L1, TUT7, FTH1, MRPS18C, PIWIL4, EIF2AK1, CDV3, UTP15, MCAT, LARP6, ZNF706, RPS4Y1, ZNF277, NSRP1, UBE2T, PIWIL3, ZFP36, DSCAM, BYSL, RBMXL1, CPSF6, U2AF1, ARHGAP9, TRMT6, ERCC6, ADAR, RALY, STT3B, CDC5L, RBMX, PGRMC1, SF3A3, MRPL34, GUF1, UPF2, IPO9, RPL17, RP9, PWP2, NAP1L1, EFTUD2, RPL26L1, LARP4B, SNW1, PQBP1, ATXN2L, RANBP17, MAEL, RPL39, ACTBL2, TARS3, TSEN2, DDX51, APOBEC3F, MRPL28, RIGI, ZC3H11A, IPO11, PDCD4, ZRANB2, TSEN15, SMG7, RRP1, CPSF4, NPM2, ANGEL2, ENDOU, MRPL57, EIF2A, PDCD6, NSUN6, TRUB1, RPS27A, PPA1, LUC7L, PTRHD1, CWC25, RPL30, AKNA, NUCB1, ZFR2, RPL7L1, LENG9, ODAD1, TDRD5, NOL6, SRPRA, TSLIG3A, MCRIP2, U2AF1L4, EDC3, SETX, DCP1B, ZCCHC3, BOLL, SYNCRIP, RPUSD1, PHF3, RPL23, THOC2, HEXIM1, SF1, PDE12, FARSA, ZC3H3, KHSRP, LIN28B, HES2, TYW1, SNRPE, RPS4X, PHF10, MAZ, ZCCHC9, SNRPD2, SLTM, ADARB2, GATB, TRA2B, IPO13, RAPGEF6, RRBP1, NOCT, PARP1, RPL14, ILF2, HNRNPM, HNRNPLL, UPF3A, AFF1, PARN, XRN2, KAT8, TYW3, ISY1, MRPS17, DNMT1, PNN, RPL37A, DNAJC8, FASTKD4, IFIT1, ZNF142, LSM14B, CELF5, CDKN2A, RBM4, DNAJC21, LRRFIP1, RBFOX3, HPSE2, EZH2, TLN1, RNASE8, TERT, EXOSC9, RSRC2, RAMAC, SPATS2L, SIDT1, TPI1, ZNHIT6, RNASE3, ASPH, PPIE, MRPL13, TRMT1, EIF3D, RPS20, MOV10, FYTTD1, ZMAT3, DHX34, G3BP1, METTL2B, MTRFR, XRCC1, CNP, TIAL1, DHX37, PFDN6, METTL3, BZW1, DND1, DDX18, RC3H1, RNH1, TRMT61A, RPL38, THUMPD3, CYCS, ZC3H8, USP16, SETD1B, ANXA11, CPS1, PUS10, CPEB1, ERI2, HADH, PLP2, NOVA1, MEX3A, NOP16, DKC1, RPL35, MRPL37, RBM33, XPNPEP3, FBL, TDRKH, RNPC3, STAT3, IPO8, TIMM44, TRMT5, FTSJ3, EVPLL, MRPL14, YARS1, DHX32, NOM1, ADARB1, PA2G4, R3HCC1L, URB2, SAFB, ATP6AP1, GEMIN4, DAZ3, ZC3H12A, DDX27, PCDHAC1, KRT2, NOL10, CNBP, TRIR, WBP11, ABL2, TSN, SDHA, SERF2, KIF2C, C9orf78, RPL3L, ABCF1, RPL41, AKAP8, ATP13A1, PCBP3, POP1, EXOSC4, CEPT1, EIF5B, HINT3, RBM38, PABPC4, HDLBP, SUMO2, GET3, RPL36A, CDK11A, MCAM, RBM15B, RBMY1A1, EEF1B2, TFAM, PTBP1, HBS1L, PHF5A, GTF2I, NXT2, SNIP1, THOC6, ADAD1, ALKBH5, PNKP, EIF1B, PAIP2, RBFOX1, DROSHA, TKTL1, PPP1R8, SSB, GDI2, PDIA5, RALYL, UBAP2, HNRNPD, DBR1, MRPL3, HP1BP3, SON, SNRNP25, OAS1, DIS3L2, ZCCHC8, EIF3B, CMTR1, SF3B4, CELF2, APBA3, CD200, EYS, MXI1, SMG8, IPO4, ZNF326, LSM12, RBM12B, KPNB1, RPL7A, R3HCC1, AFF3, MRPS5, ZC3H10, TNRC6A, HNRNPH2, RPS24, KHDRBS3, PPIH, EPHB6, RPF1, LARP7, PRKDC, MTRF1L, CWC27, RPL8, S100A8, NSUN5, TNPO1, IARS2, LSM1, IMP4, TYW5, EIF4E2, HNRNPC, TUT4, DST, EEF2K, ESRP1, INTS7, MRPL40, PRP4K, ALKBH8, SF3B1, CELF1, RPGRIP1, WDR46, TXNL4A, ZCCHC24, RIDA, CNOT3, TRAF3IP2, CACYBP, NXF1, RNF214, CLK3, HEATR1, MIA2, EIF4B, AGO3, TRIM71, NCBP2L, GTPBP1, FAM120A, SRSF3, CAND1, LAMA2, DDX49, CACTIN, INTS10, IMP3, SNRPD1, SNRPC, RNASEH2C, PTBP2, UTP3, UBA1, NID1, GTPBP4, RBMS2, PUS7, SF3B5, CNOT6, THOC5, TTF2, NKRF, AIMP1, EIF2AK2, RBM47, ADAD2, AFF4, GEMIN7, HSPH1, RPS3, SRP19, CADM1, SUPV3L1, TDRD10, TRMT2B, GIGYF2, ZNF385A, PPME1, POLR2K, NSUN3, TNPO3, GNL3, EIF1AY, GFM2, RPL28, SYCE1L, UBA52, TAF9, NSA2, TPR, PTPRF, ENO3, EXOSC7, TLR8, FCF1, WDR43, PRPF39, RPUSD2, AEN, APTX, CPSF2, RBM22, PALM2AKAP2, PUF60, ZC3H12C, RBM28, AHNAK2, TTK, TRMT13, UNK, RBM7, TRMT10C, RBMXL2, DCPS, H1-10, RPS29, DALRD3, COL7A1, GKAP1, RNASEH2A, TDRD9, RPUSD4, RBBP4, PPIL3, NKAPD1, YBX1, PUS1, CSTF2, MRPL21, TDRD3, RRP9, EIF3G, MRPL11, IQGAP1, SIDT2, SNRPA1, MGST3, RBM26, MRPL16, GNL2, CARS1, FARSB, PFN1, NLRP12, SAMHD1, NANOS3, SREK1IP1, PAIP2B, CHD1, SNRNP40, CSDC2, RNASE13, MRM3, RNASE10, CARS2, DIDO1, WBP4, APOBEC3B, DAP3, GSDMD, CAPRIN2, ZNF593, MARS2, ADAT3, EIF5A, CNOT2, RPL36AL, TRMT61B, SNU13, ELOF1, KGD4, USP39, ZC3H18, PURG, RBM15, ZC3H4, MOGS, ELAVL2, SRSF6, SRI, WDR74, DDX17, YTHDF3, EIF4A2, CDC20, PURA, RBM4B, ASH1L, GCLM, SETD2, SF3B6, NXF2, SREK1, NPM3, HELZ, NUP155, RPS11, RBM44, RBMY1E, LARS2, PTBP3, TRIM25, IGF2BP2, EIF2B3, TOE1, IFIT5, MPHOSPH10, SMAD2, KIN, MRPS34, PRDX2, DDX53, MRPL58, TRIM56, AAMDC, PCF11, RABGAP1, SLBP, QTRT2, CIRBP, LARP1B, PRPF18, MEX3D, NIFK, TXLNG, CEP170, NEFH, LUC7L2, PNO1, SRA1, NMD3, NR0B1, MSI1, HNRNPF, RPL12, NOL12, DZIP1, EIF2D, BSPRY, TMEM131L, API5, RPL6, GSPT1, EIF2S3, TMPO, ALAS2, THOC7, R3HDM2, SRP54, APOBEC4, UPF1, PNRC2, SETD7, NTPCR, MRPS9, PABPC1, ABHD18, VIRMA, MRPS14, PTCD3, HNRNPH1, RBMY1B, MRPL12, EXOC1, DHX33, MRPS25, SMOC1, SPCS2, YTHDC2, XPO4, AZGP1, ZFP91, DUS3L, TUT1, KAZN, TMEM214, CCNT1, NUDT16L1, NOP53, IBTK, TSR3, DAZAP1, DHX16, THG1L, RPL31, CELF3, TENT4A, RANBP10, RASD1, KYNU, POLR2L, GRWD1, PNPT1, AAR2, BOP1, SECISBP2L, XPO1, CELF6, RNF113B, TNPO2, MVP, BAZ2A, CCT3, WARS2, RPS7, SUZ12, RPL7, TGS1, DDX23, RPL5, MRPL45, ERMP1, SUPT5H, RNASEL, MRPS27, YIPF3, DDX10, TDRD1, GLE1, INTS9, MRPL36, TYW2, RPL24, HTATSF1, ESRP2, TOP1, WDR12, NANOS2, HNRNPA3, DAZ2, USP10, ITGB1, A1CF, AKAP13, SART1, C1D, NAF1, FASTKD3, MKRN1, KPNA2, RPS17, IRF2BP2, RPL10L, CTU2, SECISBP2, MRPS12, MTERF1, MCTS1, TRNAU1AP, CCDC86, EIF4G1, KHDRBS1, CMSS1, ZC3HAV1L, DAZ1, WDR19, DDX39A, ARHGEF28, NOA1, PRPF8, RPS21, CD55, TRPT1, EIF3E, RPRD2, CNOT12, ESPL1, EIF1AD, C2orf15, HNRNPDL, SPEN, IPO5, DSG1, RNASEH2B, MOV10L1, ESF1, ACO1, HNRNPU, YRDC, REXO1, CNTLN, ANG, UTP14A, RPL22, SRPK2, PDCD6IP, DPP10, RIOK3, RNASE9, NUDT21, PAN3, TRMT1L, TRIM21, CCAR1, SRRM4, RPL18, ALKBH1, MAPRE1, ISG20L2, GADD45GIP1, PTCD1, SQSTM1, EARS2, PRPF3, THOC1, INTS11, TUFM, STN1, CLP1, GPATCH4, MYH11, MECP2, TFB2M, RPL10, GSDMB, MPHOSPH6, LRRFIP2, PRCC, EMG1, XRN1, HNRNPAB, APOBEC2, PCMT1, RPS16, CDC37, POLDIP3, RNASE12, HENMT1, RRS1, DUSP11, MRRF, DDX5, ABT1, NPM1, AARSD1, RNF10, MRPS18B, MRPS21, CWF19L2, LAMB1, CCNC, OPA1, ZNFX1, PIP4K2C, RPLP2, ECT2L, MRPL47, MIF4GD, ADAT1, COL5A2, PPRC1, EIF5A2, PLRG1, U2AF2, C19orf53, NAA38, XPO5, ZCRB1, EML3, SMG1, NOC3L, WRAP53, NCBP3, DUS1L, CLK4, MTRF1, MDN1, ENDOV, PATL1, PRR3, EIF3A, NARS2, DHX29, GATA4, FDXACB1, FARS2, TXNDC5, PARVA, POLR2G, GTPBP10, RPS27, RBM5, AIMP2, CCNT2, EEF1A2, SCAF1, HNRNPL, PRDX6, RPL4, RNF113A, CNOT7, PUS7L, RPS19BP1, CWC22, CPSF1, CCDC87, TENT2, DICER1, SWT1, NHERF1, OAS3, PPM1E, DDX3Y, DDX39B, TEX13A, TBL3, EBNA1BP2, CCT8, OSTC, GTPBP3, TDRD7, WDR4, IGHMBP2, GAPDH, TRMT10B, LSP1, PRDX1, PSME3IP1, TENM1, RBMXL3, MRPL44, TCERG1, RAP1GAP2, MIF, TARDBP, TSR2, RPS8, ERN1, FASTKD1, RRP1B, APEX1, NOC4L, PDCD11, EED, IREB2, TRIM61, ZDHHC1, KHDC1, WAC, CWC15, VASH1, BRIX1, DYNC1I2, TRMT44, IFRD1, DIS3, CC2D1A, MYO9A, ERH, RBM6, NUP42, STAU1, TSEN54, ZC3H14, ZNF831, ACTN1, DDX25, TARS1, SRRM1, SCAF11, FAM50A, OBSL1, UTP11, RPS14, ANKHD1, BSG, CHTOP, KIF2A, DRG2, SUB1, ELAVL3, BCDIN3D, ZC3H13, AARS2, RNASE1, ECH1, MEX3C, SCAMP3, DNAAF2, R3HDM1, EIF4G2, YBX3, PHAX, SKIC2, TOP3B, RPS19, DDX20, ERO1B, ELAVL4, MEX3B, SFPQ, ANKRD27, PTPRM, RIOK1, RUVBL2, NAA16, DARS1, PRIM1, NUDT16, PRPF6, SSU72, ABCF2, JAKMIP1, EIF4E, DDX43, DCAF13, EEFSEC, AGO4, NAT10, SNRNP27, INTS6, MRPS11, RPL19, EIF3H, EPB41, RRP12, ZCCHC2, CCDC59, UBE2O, INTS12, NHP2, RBPMS, MAK16, DDX52, ADAT2, RPL26, SYNE2, LUZP4, WARS1, RPL13A, EIF4A1, RIOK2, PIEZO1, ZFPM2, MTIF3, MRPL22, ATXN1, EIF1AX, RBM17, TENT4B, SSR1, EPS15L1, NUFIP2, HNRNPR, ZCCHC14, FXR2, SCAF8, MRPL49, TRA2A, WIPF3, OAS2, PABPC1L, RPL32, EXOSC10, DECR1, DHX9, NUFIP1, EIF6, MTHFSD, BAG3, DNAH6, MBNL1, RBM27, TOP6BL, AKAP17A, MKRN2, FASTK, MRPL17, RNGTT, PPARGC1B, LUC7L3, BZW2, EIF4E3, GAR1, FBXO17, PABPN1L, RPL9, POLR1E, RPS2, DDX21, SMAD7, SRRM2, CALR, RPL35A, ZNF346, NOL3, DNAJA3, DGCR8, SRP14, MLLT3, NGDN, SCAF4, ZGPAT, MRPL48, ZC3HC1, TRMU, RPL23A, RPS4Y2, RPL21, ERN2, PABPC1L2A, MRPL1, MRPL32, DLGAP1, BLVRB, WDR70, MRPL55, NOP14, KIF1B, C12orf43, MRPL33, RARS1, SMN2, WDTC1, RPS3A, USP19, CNOT6L, IARS1, TSR1, PCNA, EEF1D, NOP2, ELAC1, EXO1, CELF4, RBFOX2, TFB1M, WDR35, STRBP, SLU7, PIWIL2, EIF3I, ZFC3H1, LSM6, CEBPZ, HNRNPUL1, CNOT1, AGO2, EP300, ZNF668, PCBP1, NOP9, NFX1, CAPG, ANXA7, SRSF8, MAGED2, SUGP2, DUS2, POLR1G, DEK, C8orf33, EIF3CL, APOBEC3G, MTERF3, FAM120B, DHX38, AVL9, PPP1R10, RSL24D1, UPF3B, CRNKL1, TDRD15, EIF2S3B, DDX3X, TCOF1, MKRN3, NONO, SF3B2, PCDHB4, FTSJ1, POLRMT, YBX2, NFKB2, G3BP2, SRBD1, APOBEC1, ZNF622, PACSIN2, EIF2S2, CPEB3, HARS2, RPS25, SFSWAP, RPL11, DDX50, FLT1, PRDX3, PTRH2, INTS8, SRRM3, EIF2AK3, MESD, PHB1, CASC3, CARHSP1, RPL39L, UBAP2L, TSNAX, HMGN1, TBC1D32, RAB35, STAU2, RNF32, FARP1, SUGP1, SNRPB, LARP1, SNRPN, ATXN10, PRPF40A, POP5, RBM8A, XPO6, RPL36, CNOT4, LSM10, MAGOHB, ESS2, RBM20, EIF2B1, IPO7, RCL1, EIF3L, TRIM33, RSRC1, MBNL2, RBM24, SYMPK, RBM34, RPL27, MSI2, GATC, RPS12, DUSP1, NCBP1, MRM2, CSTF2T, RPL34, RBMY1D, FMR1, RPL27A, MEPCE, TMA16, METTL1, TAF1L, SYF2, RPS15A, MALSU1, RNMT, DDX6, PARK7, DHX30, RNASE7, FAM120C, RAVER2, CLASP2, SRSF12, PPP1CC, MRPL30, SMAD6, PALLD, TLR7, NLE1, RC3H2, RNASE11, ZC3H7B, ZNF207, DDX4, EIF3J, POLR2A, RNASE4, TUBB, GEMIN8, DMXL1, EIF3K, NCOA5, DDX19A, MRPL43, ATXN1L, SF3A2, COX4I1, PES1, RPP25L, PHRF1, RPLP1, TFIP11, RAN, ABCF3, HNRNPA0, PDCD7, AARS1, CSDE1, RPLP0, MRPL51, RBM11, GMPPA, METTL14, NXT1, PNLDC1, LIN28A, THOC3, PURB, GPATCH1, NOP58, MEMO1, FXR1, RPL37, NSUN2, SMG9, POLR2D, DTD1, MVK, WDR33, SMG5, MOCOS, CASK, PRORP, RPL15, XAB2, BUD13, GPATCH8, DHX35, RBBP6, ZFHX2, MTPAP, PRPF38B, ISG20, DHX36, NYNRIN, KHNYN, KPNA3, SURF6, BASP1, PRPF4, MARF1, MRPS30, CAD, IER5L, EWSR1, MRPL54, HSDL2, DCP2, PABPC1L2B, SRFBP1, POLR2J3, MSL3, PSMD9, DDX47, CSTF1, ZNF239, HNRNPUL2, ADISSP, MYH10, SETD1A, DDX42, SF3A1, RBM45, WDFY3, SAP18, SUPT6H, EIF4A3, ZCCHC17, ZNF768, SMAD4, MRPL42, SLC4A1AP, HNRNPA1, CPSF3, GEMIN2, RPS6, RPS23, CFL1, ZNF692, RBMY1J, LAMC1, SZRD1, UTP18, RTCB, RBM12, CTU1, GFM1, EXOSC3, DIS3L, ACIN1, CGN, ANXA1, ATXN2, RAP1GDS1, CPSF7, INTS5, TRMT10A, CLASP1, PSTK, INTS1, PCLAF, DENR, FBLL1, LSM7, TST, MRPL39, RBM23, NDRG2, RTF1, HNRNPH3, DQX1, PICALM, CAPRIN1, MRPS18A, ZC3H12B, NSUN7, UTP14C, TSLIG3C, DHX57, RPUSD3, DARS2, RAE1, FAM184B, XRCC6, PIH1D2, VAMP4, GLG1, DDX59, ABCE1, SAMD4A, MIEN1, BMS1, SNRNP70, PSMD2, SHMT2, ANK3, TRMT11, PPAN, HPDL, MRPS16, CLK1, MTO1, RPS13, PDE4DIP, HABP4, UNKL, PRPF38A, EIF2B2, LSM5, METTL2A, HARS1, RANBP6, RRP7A, RNF17, CNOT11, PDCD5, ZNF638, DDX31, DHX8, HNRNPA2B1, UTP23, CALR3, NELFE, KIF18A, MRPL46, PRPF40B, PTMS, EXOSC8, KBTBD3, SDE2, KIF11, CCAR2, RBPMS2, PPFIA1, REXO2, RPS26, LARS1, SNRNP200, PLIN3, PUS3, RPL29, CBFA2T2, GNL1, RPA1, SRSF1, CLK2, TRMT112, FGF2, MRPS10, ZC3H12D, FUBP1, BAZ2B, CDHR3, HELZ2, THRAP3, NCOR2, PARP4, RRP8, PYM1, PIN4, S100P, PAN2, MAP1S, COX5B, DIMT1, PAPOLB, TNRC6B, SRRT, MRPS33, NSUN4, MRPS23, MLEC, DDX60, AGFG1, RBM25, HSPB8, PTGES3, SBDS, GTF3A, SNRPG, TNRC6C, ALX4, KHDC1L, IFIH1, TIA1, PGAM1, LRPPRC, POLR2B, TSFM, TEX10, KAT6B, EIF2AK4, FASTKD5, NOP10, RPS27L, DDX28, ZFP36L1, ERAL1, DHCR24, PABPN1, MRM1, TFCP2, IDH1, SMAD1, SARS2, EDC4, INIP, GEMIN5, SRSF4, KLHDC4, GNL3L, MRPL23, L1CAM, YAP1, BCLAF1, VKORC1, MATR3, MYEF2, DCP1A, SRSF11, SPOUT1, VPS13D, POP4, EXOG, EXOSC1, ELAVL1, THUMPD2, RNASEH1, FUS, TRIP10, METAP1, DDX24, XPOT, RWDD4, QTRT1, POLR2H, RTL3, PABPC5, TSLIG3B, APOBEC3H, PPFIBP1, DYNLL1, MRPS15, PDIA6, ABITRAM, FNBP4, EIF3C, ZFP36L2, MRPL52, PWP1, PAPOLA, MTG1, RBM3, PCBP2, BRCA1, DAZ4, GRSF1, LTK, TRIT1, RPSA, PTCD2, S100A7, YARS2, RBM46, AKAP8L, PARS2, NOLC1, HIP1R, RECQL, RPP14, SRP72, CPEB4, SPARCL1, GMPR2, SMG6, CHCHD7, URB1, MAT1A, TIPARP, GCFC2, RPS28, MRPL2, RAVER1, PSMA6, PUSL1, CDK5RAP1, PTGES3L-AARSD1, EEF2, MAP7D3, EXOSC6, MRPL20, RNASE6, LSM2, WDR3, FIP1L1, FAU, ILF3, METTL5, MRPS24, QKI, NOL9, RPP21, HNRNPK, LRRC40, RCC1, PTRH1, NIP7, ATL3, NMT1, IFIT2, LSM14A, RPS10, DIP2B, IFIT1B, CPSF4L, ZNF579, FASTKD2, MRPS2, RPP30, RBMS3, DDX55, CDC40, SERBP1, TCF25, LMNA, MTREX, SKIC8, RAD23B, U2SURP, LSM3, PRDM2, POLR2F, CAVIN1, MRPL38, LRRC47, YTHDF2, SMAD9, PUM2, DHX58, GTF2F1, PSPC1, CPD, DDX1, CHERP, CRYZ, C1QBP, ARL6IP4, NUCLEOLIN, MRPL19, ALYREF, EIF3M, RPL18A, DDX19B, LONP1, UBTF, PAK1IP1, CTIF, EEF1A1, UTP6, TRMT2A, AUH, THUMPD1, KHDC4, MACF1, INTS4, CANX, ZNF106, SRPK1, DHX40, ZC3H15, MPG, LAS1L, RNASEK, MRPL24, RPF2, AGO1
Column: 42003_2025_8097_MOESM3_ESM.xlsx-Table_S3-Unnamed_7

Paper: PMC12041481 (part 2 of 5)
